Paper: PMC9527307
Gene lists read by software from the paper's tables and supplementary files (Rummagene). Names were converted to human gene symbols, whatever the organism studied; row order is not kept.

Column: fphar-13-906763.nxml--Target
Caption: the 103 overlapping genes was constructed. The top 10 hub genes are shown in **Table 1**  The top 10 hub gene targets of Paeoniae Radix Alba in RA treatmentIGF1RCCNA2GSK3BJAK2AR−7.16KDRMMP7FGFR1LGALS3JAK1
Genes (10): AR GSK3B FGFR1 KDR JAK1 JAK2 MMP7 IGF1R CCNA2 LGALS3
